Paper: PMC9661757
Source: Rummagene, which extracts columns of genes from supplementary tables. Genes are given as human symbols even where the study used another organism, and not in the table's order.

Column: 12964_2022_990_MOESM5_ESM.xls-Table_4_Primer_sequences-Supplementary_Table_4_Primer_sequences_for_qPCR
Caption: were obtained from patients who underwent surgical treatment from 2019 to 2021 (Additional file **5**)  Additional file 5. Supplementary Tables
Genes (6): CA9 CAV1 GAPDH PDK3 PGK1 PLAT

Column: 12964_2022_990_MOESM5_ESM.xls-table_5_RNA_seq-Supplementary_Table_5_The_differentially_expressed_genes_in_JAK1_konckdown_KLE_cells
Caption: were obtained from patients who underwent surgical treatment from 2019 to 2021 (Additional file **5**)  Additional file 5. Supplementary Tables
Genes (338): AGBL1 AKAP12 AKR1B1 AKR1C1 AKR1C2 AKR1C3 AKR1C4 ALDH3A1 ALDH3A2 ALDOC ALG5 ALPP APOBEC3C APOL1 APOL3 APOL6 APOLD1 AQP1 AQP3 ARFGEF3 ARHGAP29 ARPC4 AVPI1 AXL B3GALT1 BICC1 BNIP3 BNIP3L BTBD19 C3 C4BPB CA12 CA9 CAPZA1 CARNMT1 CAV1 CCDC107 CCDC92 CCL5 CCND3 CCNG1 CD9 CDCP1 CDKN1A CFB CFD CFH CFHR1 CGA CHAC1 CHORDC1 CIB1 CKLF-CMTM1 CLIC3 CNP COL12A1 COL7A1 COQ10A CPA4 CPT1C CREG2 CT83 CTSD CTSV CTU2 CXCL10 CXCL8 CXCR4 CYP1B1 CYSRT1 DAB2 DBNDD2 DCLK1 DGKI DGKZ DHRS3 DIO2 DKK3 DLX3 DNAAF3 DNM1 DPCD DUSP6 EBP EDA2R ENDOG ENO2 ENO3 ENTREP3 EPB41L4A ERO1A EVL F2R F2RL1 FAM162A FAM227A FAM50A FDXR FGFR1 FIBCD1 FLCN FLG FN1 FNIP1 FOXP1 FSD1 FST FSTL4 FTH1 G6PD GBP1 GBP4 GDA GDF15 GDPGP1 GLG1 GREM1 GSTM1 GSTM2 GSTM3 GSTM4 HAS2 HBEGF HERC5 HILPDA HIVEP3 HPSE HSPA5 HSPA8 HSPB8 HTRA1 ID3 IDH1 IFI27 IFI6 IFIH1 IFIT1 IFIT2 IFIT3 IFITM1 IFITM2 IFITM3 IFNB1 IFRD2 IGFBP5 IGFBP7 IL32 IL7R IMPDH1 INSR IRF1 ISG15 ITGA11 ITGA5 ITGA6 JAK1 JUP KCNAB2 KCNH5 KIAA0319 KITLG KLRC2 KLRC3 KRCC1 KYNU LAMB1 LASP1 LITAF LSM12 LTBP1 LUZP2 LY6D LYPD3 LZTR1 MAP3K8 MARCHF9 MBNL3 ME1 MED16 MEX3A MFAP2 MFF MGP MLLT6 MRFAP1 MT1E MT1X MT2A MVP MX1 MYBL2 NCF2 NDRG1 NGF NME4 NMI NOC2L NOP9 NPC2 NQO1 NR6A1 NREP NT5DC2 NT5E NUDT6 OAS1 OAS2 OASL OCIAD2 ORAI2 OSGIN1 P4HA2 PAIP1 PAPSS2 PAQR7 PARP14 PCED1B PDGFA PDK3 PES1 PGD PGK1 PI16 PI3 PIR PLA2R1 PLAAT2 PLAAT4 PLAT PLK2 PLSCR3 PLSCR4 PMAIP1 PMEPA1 POLA2 PPP1CB PPP1R14B PRKCA PROCR PRSS23 PRSS3 PSAT1 PSD3 PSMB4 PSMB9 PSMC3IP PTBP2 PTDSS1 PTGR1 PTHLH PTPRF PTPRU QKI RAB3B RABAC1 RBM14-RBM4 RGL2 RGS16 RGS2 RHOF RIGI RNF208 RPS2 RPS27L RPSA S100A10 S100A2 S100A3 SAMD9L SCHIP1 SDC1 SEC61G SERPINE2 SH3GL2 SHISAL1 SLC12A3 SLC25A37 SLC27A2 SLC27A5 SLC35F2 SLC3A2 SLC6A8 SLC71A1 SLC8B1 SLIT2 SLITRK5 SLPI SMOC1 SNAI2 SORBS2 SORT1 SPAG4 SPDYE17 SPHK1 SPINK5 SUCNR1 SUCO SYPL1 TAGLN TALDO1 TBC1D8 TCEAL3 TCN1 TFAP2C TGFA TGFBI TGFBR3 TGM1 TGM2 TMEM37 TMEM38A TMPRSS3 TNFRSF11B TNFSF15 TNPO1 TPBG TRIM16 TRIM66 TRPS1 TSHZ1 TSKU TTYH3 TUB TUFT1 TVP23C-CDRT4 TXNRD1 UBQLN2 UCN2 UHMK1 URGCP-MRPS24 USP18 USP22 VIM VMP1 VSIR WDR54 ZNF136 ZXDB
